Paper: PMC6885241
Gene lists read by software from the paper's tables and supplementary files (Rummagene). Names were converted to human gene symbols, whatever the organism studied; row order is not kept.

Column: BMRI2019-9864213.nxml--Official_symbol
Caption: we further analyze the ten most selected genes of the final subsets in CNS. **Table 6**  Details of the ten most selected genes of CNS datasetHRG—VIPLRPAP1PKP1PSG11PTGS2
Genes (6): VIP, PTGS2, PSG11, LRPAP1, PKP1, HRG
